Paper: PMC11197495
Gene lists read by software from the paper's tables and supplementary files (Rummagene). Names were converted to human gene symbols, whatever the organism studied; row order is not kept.

Column: mmc1.pdf-7-Unnamed_0
Genes (8): PIK3CA, RB1, KMT2C, TP53, KMT2D, PIK3R1, PTEN, FAT3
